Source: Rummagene, which extracts columns of genes from supplementary tables. Genes are given as human symbols even where the study used another organism, and not in the table's order.

Genes (42): FCMR U2AF1 NAP1L1 RACK1 RSRP1 UBA52 TMSB4X IFI16 ELOB SELENOH TRIR EIF4A1 NOP53 LUC7L3 C19orf53 CD52 HLA-DQB1 NSD3 NBEAL1 CXCR4 ATP5MJ HLA-DRA EIF3E FTH1 TOMM7 SNU13 TXNIP STK4 GPR183 SARAF HLA-DPB1 COMMD6 PTPRCAP SRSF2 GPX1 H2AZ1 SELENOK SLC25A6 TGIF1 DRAM2 ELF1 CD48
Column: thnov16p6803s4.xlsx-B-Unnamed_2

Genes (41): PPP1R10 ZFP36 GPR171 BRD2 CXCR4 IER2 REX1BD DDIT3 PAXX GADD45B NBEAL1 EIF4A1 RACK1 ATP5MK SRSF3 FOSB CD40LG CCL5 DDIT4 JUN IL7R S100A11 CCR6 PARP8 KLRB1 TSC22D3 TOB1 FKBP11 JUNB FOS GPR65 NFKBIA NOP53 SARAF CD69 RSRP1 HEXIM1 ANXA1 PPP2R5C ID2 TXNIP
Column: thnov16p6803s4.xlsx-CD4-CD4_C4_Tcm

Genes (40): RGS1 CD7 N4BP2L2 GZMB TOB1 COPS9 JAML FTH1 SARAF SELENOK FKBP11 SPRY1 RSRP1 NBEAL1 ELOB KLRB1 SYTL3 REX1BD KLRC1 U2AF1 SRSF2 DYNLT1 GNLY NOP53 RACK1 TRIR C19orf53 TMSB4X ODF2L GPR65 SELENOW PAXX SNU13 KLRD1 HOPX ATP5MJ SELENOT FYB1 ANKRD28 ATP5MK
Column: thnov16p6803s4.xlsx-CD8-CD8_C9_Tem

Genes (48): LST1 SERPINA1 TNFSF10 S100A4 KLF2 C19orf38 CLEC12A FCN1 STXBP2 CD48 SPN LYST NAAA FGR IFITM3 MTSS1 POU2F2 EMP3 LILRA5 CDKN1C CNIH4 HCK RHOC CFD RHOB IFITM2 S100A6 FCGR3A COTL1 CYTIP NAP1L1 TIMP1 CRIP1 ISG15 WARS1 TCF7L2 SLC11A1 CFP LILRB2 CARD16 LIMD2 NR4A1 VAMP5 APOBEC3A LY6E TKT LRRC25 CD52
Column: thnov16p6803s4.xlsx-Myeloid-Mono_C2_CD16

Genes (40): EEF1D FAU NAA38 NECTIN2 NOP53 SNU13 DIPK2B ELOB RACK1 ACKR1 ADIRF TMSB4X TOMM7 U2AF1 ATP5MJ COPS9 NBEAL1 BBLN ARLN ATP5MK S100A6 SELENOM TRIR SELENOH RSRP1 S100A10 NPC2 BEX3 C19orf53 SMIM26 UBA52 TCIM DUSP23 SF3B6 MT1X ADGRL4 MICOS13 RTRAF SELENOW CAVIN2
Column: thnov16p6803s4.xlsx-Endothelial-VeinECs_C2_ACKR1

Genes (40): FOXC2 CD81 SLC38A11 GLRX5 CAMK2N1 APOE PGF NRARP HES4 CPE JUND CD9 SSTR2 PTP4A3 TCF15 GPAT2 MCAM IFI27 FOXD1 YBX3 SMOC2 SLC12A2 GPR4 CEBPB SPARCL1 IER5L SOD3 APOLD1 PLEKHH3 KCNE4 NPY CEBPD ANGPT2 COXFA4L2 TBX2 AGT GPRC5C DUSP5 ADAP2 ISG15
Column: thnov16p6803s4.xlsx-Stromal-Pericytes_C3_MCAM

Genes (43): MARCKSL1 LHFPL6 CAMK2N1 FAM162B SPARC ISG15 MYO1B PDGFRB PLXDC1 LPL BST2 SLC12A2 NOTCH3 IFI6 IFI27 UACA KCNJ8 ARHGDIB CPE CCDC102B TESC GJC1 RGS5 HIGD1B PMEPA1 COXFA4L2 IMPA2 COL4A2 IFIT3 TBX2 EVA1B FJX1 DLC1 THY1 HLA-B KCNE4 ENPEP ADAP2 COL4A1 COL18A1 B2M HLA-A COX4I2
Column: thnov16p6803s4.xlsx-Stromal-Pericytes_C5_THY1_POSTNlo

Genes (1628): MYL6 MSX1 ARAP2 VPS13C TALDO1 NIBAN1 TXNL4A MIB1 ARPC5 STRN4 QPCT ZMAT3 RALA IL6ST IRF9 CCT8 ABL2 RO60 PLEKHO1 SMTN SLC43A3 SDR39U1 SPRY1 PKM WASF2 FAM171A1 UAP1 ZFP36 MIMS2 TRMT112 CHRM3 CCL14 GNAS ACKR3 TAF10 A2M CD151 NDUFAF8 RCN2 MLKL PINK1 DHRS7 TSC22D3 ETS1 GET3 GLS EXOSC6 TSHZ2 CDKN2B MAOA ZNF593 SRSF9 CRYL1 PDIA6 LTAP1 CLEC3B KIFBP GRN VSIR NSRP1 MRTFB ETS2 CYP1B1 GPX8 IGFBP2 RBIS STARD4 POLD4 CCDC178 SNRPD3 KIF5C XRCC5 SYNGR2 CZIB VANGL1 ITM2A UPP1 IFNGR1 MEDAG CSKMT ZNF532 PPP1R9B PLCB4 SELP GTF3C6 PALD1 UBC PLSCR1 UQCRQ TCF4 KCTD15 UNC5B RAP2A BTNL9 CD36 CNN3 EGR1 CEP170 STAT6 PITPNA ACTG1 FOSL1 RASSF2 SERPING1 NDUFA7 COX16 TNFRSF1A MTSS1 AFF1 LOXL2 MRPL33 ADM5 TRA2B SERPINI1 PIEZO2 VEZF1 TAP2 NPAS2 P4HB ABRACL NREP RPGR NID1 IRAK1 FABP5 PTPRE SEC31A PROX1 UBA52 KCNQ1 SVIL RAPGEF2 UBE2L6 TUBB NRP1 RHOB SEMA3F SNCG ARHGEF17 TSPAN5 YWHAB PTPA RRP36 CD59 SRSF7 GIMAP7 APP FYN CACHD1 TUBA1C RAB32 NBDY STAB1 TLN1 TSC22D1 PSMD2 TAX1BP3 SCIN METTL9 FLNA PTP4A2 CERK ARC STMP1 DYNLT1 MCRIP1 MAP3K6 WARS1 EXOC3L2 DENND11 EPHX1 ZNRF1 PXDN DARS1 GNB1 PCDH12 GATAD2A ST8SIA4 EIF3E PSMA6 TM4SF1 YWHAZ WIPI2 TPM1 TUT4 SPARCL1 OAZ2 PLXND1 AHSA1 GLTP AFMID TGFBR2 BEX3 PSMD8 HNRNPA1 RGS3 PNRC1 UBE3A DAZAP1 TMOD2 XRN2 TCF15 F2RL3 NIBAN2 LAMP1 STMN1 ENC1 MYADM HLA-DRB1 PON2 DLGAP4 SRRM1 CALU NFIC GLG1 NDUFB8 TXNL1 TIPRL ORAI2 EIF3L C7 CD74 C1QBP JUP GRAMD1A PDGFB RAPGEF1 EVA1B HPCAL1 MYBBP1A RAI14 PSMC3 HNRNPA3 INSIG1 HNRNPD NOTCH1 BGN CDV3 NOP53 ANP32A DECR1 OS9 PGM2L1 EFEMP2 ANKRD10 ADAMTS1 IFITM2 SEC23A UBE2M ANGPTL2 CYBRD1 CYB5A TMEM263 SMAD1 TLR4 BTBD3 S100A13 MEF2D TYROBP IGFBP5 TBXA2R ARRDC3 ELOVL5 GPR146 NOSTRIN IRAK3 TRAPPC5 ITM2B SERPINB1 PDIA3 ARID1B LCN6 LAMC1 TIMP2 MAST2 RRAGA PSMD13 G3BP1 HDAC7 ABCB1 ARPC3 FGF12 ADGRG1 HLA-DOA BCL3 VIM GPX1 ELOC MYO9B SH2B3 APLNR CCL4L2 MPZL2 LRMDA TCEAL8 CCNL1 METRN EDN1 YES1 LAMP2 REXO2 MARCKS NPC2 STK10 SDC3 MMP28 CD55 ENY2 MYCBP2 CD276 PXN COL4A1 PHF5A NLK TPST2 IGFBP7 FAM13C CALCOCO2 C11orf96 ARPC2 PGRMC1 C1QTNF1 MSMB RAMP3 HES4 SDF2L1 EBF1 SHANK3 NUDCD1 TMEM273 CUBN HTRA1 BAX MKNK2 FOXP1 CRIM1 MAPRE2 PSMC2 IFRD1 CLK1 GALNT1 CCDC68 STC2 JCAD SNRPD2 CLIC1 ZNF580 SEMA3G CDH5 DELE1 FSTL1 AREG BCL6B ESAM ID3 HLX RAP1B MAPK3 YY1 ANGPT2 SRSF3 GSTK1 METRNL CD63 HNRNPU GSTO1 HECW2 DDOST PSMC5 ATF3 TPRKB MEOX1 NRN1 IFI44 AHR MYH10 PHLDA2 PET100 FKBP1A ERBIN MTUS1 ACE ADAMTS7 MICOS13 TTYH3 HLA-DQB1 VCAN MYDGF SNX3 VMP1 MYL12B CPNE2 CKLF FOS CMTM3 ZNF428 SH3GL1 ARF3 GFOD1 MAP1S MAST4 MMP14 PSMA7 IL15 GPRC5C DDT VCAM1 SLC3A2 NOL4L USP53 DDI2 LRRC8C TIAM1 N4BP2L2 MAP2K2 TNXB CTTN RAPGEF5 LEPR CTDSP2 SMIM26 EPN1 MAPKAPK2 SRI ZFHX3 CREB3L2 CDC34 NOB1 PLSCR3 SIRAL2 IFI6 HLA-DQA1 TBC1D1 DNAJB4 AHI1 PSMB6 CCN1 GIGYF1 SLC12A2 CLTB TM9SF2 TP53INP2 KLF10 MAP4K2 BHLHE40 DDIT4 MT1M PTEN MAGED1 MAT2A TAGLN2 CEACAM1 UPF2 USP36 CDC42EP1 PIP5K1C FDX1 NRAS DBN1 JAM3 COPS9 SOX4 CCND3 HOXB2 GADD45B SYBU CXXC5 CAV1 CYTL1 F2R PSMA4 NDUFS2 BDP1 PTPN14 HDLBP RSL24D1 GASK1B BRI3 COPE CPVL POLR3GL PPP2CB MARCKSL1 OAF ZFP36L1 MBNL2 AKAP13 NR2F1 TTC9 PPP1R15A PFDN5 TLL1 MLXIP IVNS1ABP PEBP1 IPO11 RORA IGFBP4 UBXN4 YBX1 CPNE8 ZNF467 EMP1 PAPSS1 PNRC2 TSR3 PTPN12 MMP15 COLGALT1 MMRN1 PDLIM4 GALNT18 ATP5MJ TPP1 SPRED1 SCAMP5 IL1B ADARB1 CPNE5 PLAT NDUFA13 RTRAF SRSF5 RAB5IF EIF4EBP2 CX3CL1 RABL6 GRB10 CTSD GRK2 CCDC3 PSMB2 MT1E MFSD12 ACAP2 EIF4E2 RNPEPL1 RARG SNRPB ITGA1 RBM39 DNAJC5 TSPAN15 COL3A1 ECHS1 S100A8 ATXN10 SNTB1 SRGAP1 MRPL57 PFN1 ATRAID CREM MLEC BTBD6 HLA-DMA SMYD2 CDYL2 CDC123 TMBIM4 TACC1 IER2 HNRNPM PGAP6 LYVE1 LXN WDR26 MYO5C SEC61A1 EPB41L3 FMNL3 CAV2 PGP LY96 STC1 XAF1 WDR1 OLFM1 MAFF CA2 AHNAK2 GTF3A PGLS RALGDS CRISPLD1 TOMM5 REX1BD OSTC CTNNB1 MICOS10 CAVIN3 CNBP DAP NPNT CSTB TNK2 ECHDC2 CLEC1A CDH13 HSD17B11 MALL MYO1D ESM1 NACA VASH1 SYNPO CALR MSN ACTR3 LIMS1 SIPA1L2 DYNLL1 SNAI1 F8 LRRFIP1 OST4 TXN SGCB PLA1A GNAI1 SLC27A3 MEIS2 PCDH17 CTSZ ACLY HACD3 KITLG PLS3 PGK1 NME2 SLC39A8 PTP4A1 PHC2 ACP3 ARHGEF12 AFAP1L2 ITPRID2 INMT BOLA2B DAPK3 PPARG TMEM94 DNAJB6 CALM1 MEX3D PIK3R3 CDK2AP2 FBLIM1 UTP11 NUPR1 SLC39A7 ELOVL7 H2AZ2 PSMD14 CSNK2B RASIP1 FBXL7 ERICH1 FNDC3B SPCS2 MATN2 KMT5B SLC1A4 MBD2 ERO1A TXNIP SYNJ2 LYN SOCS3 COL1A2 IL33 ATOH8 EGLN1 HOMER3 CLIC4 SYT15 SLC25A3 TINAGL1 TMEM256 ANKRD11 ZNF358 ZNF618 SH3GLB1 CHST15 NUCLEOLIN S100A6 POLE4 LAMA4 CEBPZ IFITM1 RPN2 SYNM GJA4 RGCC OAZ1 FURIN CTDSPL GNG2 GSK3A RHOJ DDIT3 CDC42EP5 NT5DC2 CPE ROCK2 SCHIP1 CYBA ZNF385D VGLL4 SLC66A2 B2M EFCAB14 CNOT6L RBM27 SYNE2 WDFY1 IFI16 PDK4 CPT1A CALD1 HIKESHI MSL3 SARNP IFITM3 GNAI2 PTGDS TMEM184B RFLNB ACTN4 SMOX ZC3H12C IPO9 NRARP RALGAPA2 SLC20A1 SFXN3 RSU1 MAGT1 PMEPA1 RABGAP1 NDUFC1 UXS1 ARID5A EVL CAVIN1 S100A16 BCAR1 ACVRL1 EXOC3L1 HEBP2 SAMD1 TMTC1 LYRM1 CCT7 DYRK2 EIF3B NDUFS6 TIPE1 PSMB10 NDUFB9 NFKBIZ CD9 JPT1 MTCH1 CPM SRM SELENOP SELE H4C3 GLRX5 EIF1 GNAI3 GLUL PDCL MAGI1 INSR PSMD1 MXRA7 CDR2L PRELID1 NME3 COL1A1 GIT1 FGFR1 VCP FIBP LBH FAM107B ADAM10 DYSF ZFP36L2 ITGA8 GOLIM4 LIMS2 HOXB4 SPOCK2 RYBP EEF1G P2RY1 EEF1D RAPGEF3 ADAMTS5 WWC3 TMEM88 LTC4S DPM3 CCL2 MPHOSPH8 MGAT4B MYCT1 JAM2 PALM2AKAP2 GPX3 TPBG CGNL1 METTL26 HS3ST1 SEC13 RND3 PLPP2 DUSP1 TSPAN18 NAA38 AP2M1 KCTD20 CRIP1 PSMC1 DUSP11 SRP72 KDR GPAT4 HDAC5 ARHGAP6 VWA1 YIPF3 GPSM3 TACR1 PFKL BIN3 PDIA4 NCOA7 KMT2E INF2 DDX24 CNKSR3 LAPTM5 GPX4 GIPC1 PIK3C2B AQP1 AFDN TCF7L1 ASS1 LRRC8A CHD9 MRPS24 TMA7 KIF1C HSD17B12 COMMD6 LRATD1 NRP2 RIMKLB ITPRIPL2 HLA-DMB KIAA2013 INPP1 FAM219A B3GALT6 UGCG THY1 MRPS34 CFI NBEAL1 RUNDC3B ADD1 SELENOH COTL1 NOTCH4 CCND1 IGF2 GIMAP5 CCDC50 TCIM CXCL12 ROBO4 PRSS23 C11orf58 TRIM28 KIF5B USP34 SSBP4 FBN1 FBL PLCG2 GJA5 ADCY4 VOPP1 LRRC32 EIF4EBP1 NUDT4 AHNAK CIRBP GPM6A CEBPB APLP2 MAN1A1 HBA2 ZDHHC20 AGRN FLT4 SERTAD1 C1orf115 ICAM1 FILIP1 MGST3 KIF1B TP53I11 SLC44A2 SLC26A2 IQGAP2 TRIM22 IGFBP3 CSNK1E TSPAN7 NDST1 VDAC1 RC3H2 CPXM2 FOLH1 HDAC9 GABRD SNX9 SLCO4A1 FHOD1 ARHGAP21 SPPL2A TMEM233 APLN NFKBIA ST3GAL6 DCAF7 NETO2 STARD3 CAVIN2 TAGLN CCDC69 EMC8 DUSP6 CIMAP1B SPSB3 CCT5 UTRN TSPAN13 RPP21 ABHD17A H1-10 PLEKHA1 FBXW7 DCN ADAMTSL1 EPS8 OAS2 GAS2L1 PXDC1 ARL5A HEXIM1 EGFL7 MET GYPC HLA-DRB5 DUS1L SEC62 HRAS NPTN HIPK3 PLPP1 MACF1 FLOT1 TM2D2 CERS2 U2SURP RTF2 UXT AKAP12 ALDH9A1 GNA12 IRF1 CFL1 LY6E PSMA5 LONRF1 ADIRF CD34 NPR3 HERC2 CCT3 RBFOX2 PLAAT4 MAP4K4 NANS IL32 ARHGDIB NFATC2 MSL1 TMEM121 BRD2 MACROH2A1 FZD4 ENTPD1 ARL6IP1 ANKRD28 ITGA2 FABP4 BBLN UBE2S RSL1D1 YWHAQ TMEM35B PTMS KMT5A TLE5 GLCE FN1 MPRIP MRPL17 EOGT IL1R1 GPIHBP1 AGAP1 YWHAE GIPC3 DEPP1 LGALS9 COX6A1 ERGIC1 CALM2 MAP3K8 COMMD2 MTPN ALYREF RAB11B SURF4 CHURC1 MBOAT7 FLT1 HLA-A FOXF1 PARK7 BMP2K MIER2 TAF1D HEY1 RBM4 TNS2 TCEAL9 SLC45A4 KLF4 MED28 THBS1 KPNA4 FKBP5 MAP1B FAU HINT2 ELL2 LMAN2 SH3BP2 SCN1B SF3B6 RCAN2 TPD52L1 ADGRL4 GLRX DSP CXCL8 RAB12 CDC42 NUDT5 NHERF2 FAM110A FXYD6 SLC25A25 LRG1 SNRPF CD109 MANF CEMIP2 HEY2 PCBP2 NR2F2 CTDNEP1 LGALS1 OSMR KRTCAP2 UBE2V1 IER5L EGLN2 PSMB1 ANKHD1 COL21A1 SAMD4B SMARCA2 LAMB1 PLXNA2 MVP SDCBP IER3 PYURF ENO1 SPARC CYSTM1 ARHGAP18 GPRIN3 SPCS3 RASA4 DOCK6 RNASE1 CBX6 MMRN2 TMEM132A TNFRSF10D AGO2 POLR2J3 PCNX1 TRIP10 ACACB ETV5 DUSP23 ADAMTSL2 BAG3 PPP1CB SAT1 AFAP1L1 SMS PRKACA SEM1 EDNRB RGS16 MECOM MYO5A CD320 AOPEP PMP22 ITGB1 TOR4A STT3B CEBPD PCNX4 SLC35B1 DGKD RAC1 ST6GAL1 UACA SUN2 IQSEC1 S100A11 NOVA2 CHMP1B NRIP1 ANKRD29 PBX1 TNFSF12 USP16 HBB PODXL EEF1B2 PGAM1 DIAPH2 TSNAX THAP12 TMED3 PURB TM4SF18 GNG5 HLA-E CNOT9 POSTN SH3BP5 KIAA1217 ITPR1 HPF1 MBD3 COX5B PSMD9 CENPB SET LAPTM4B CAPZA1 JUN SLIRP RHOU RBM38 DDX21 AKT1 UBALD2 COL6A2 MEGF8 TNFRSF4 BCL2L11 CXCR4 CD93 TOMM7 CDK5RAP3 PECAM1 ID1 RRAS ACYP1 KCNE3 ORAI1 SELENOM EEF1A1 TMEM179B PKN1 EFNA1 PROSER2 CTSH TMEM127 CD52 CAPZB MID1IP1 PEA15 SOS1 MCAM KHSRP MT1A SSU72 HMOX2 BCAP29 ARL4C MAFG PLPP3 ADGRF5 SARAF H3-3B TNFAIP3 HLA-DPA1 GPS2 NAV1 CLPTM1L HNRNPUL1 RASGRP3 CD81 FCN3 HAPLN3 EIF1AY AGPAT2 FCER1G MCF2L JUNB NOLC1 BTG2 CHD3 TMEM167A ARHGEF7 YWHAH TGFBR3 COL18A1 ITPKB SEMA6B TLE3 CTHRC1 RAB14 NOP16 HLA-DPB1 PDGFD TMEM14A NECTIN2 CPPED1 ARHGEF3 UBXN1 DOCK9 FAM110D EIF4A1 ILF2 APOE JUND CLU NR4A2 HLF PLOD1 PKP4 LDHB PRDM1 FAM120A ADD3 CYTH1 PPP1R14B DDX18 SUSD6 YPEL3 ADM PLSCR4 PSMA3 GNPTG GDI2 CYBC1 DCTN5 COPB1 BPNT2 CHST1 TSPAN4 CLTA HLA-DRA MAZ HES1 PDXK PREX2 ZFYVE21 SEPTIN2 ITGAV ENTR1 ABCC4 CLDN5 TPM4 GRPEL2 MAP7D1 NGRN LYSMD2 LPCAT4 UBL5 RNF187 C6orf62 COX17 ELF1 ASRGL1 MPZL1 MMP2 LMO2 TRIM24 SINHCAF YWHAG FRMD8 CMPK1 SLCO2A1 MCTS1 VEGFC CTNNAL1 CBX3 TTC3 STON1 ITGB4 EVA1C TLE2 DEPTOR BOC LDLR KCNJ2 RELL1 RBP7 CCN2 NCK2 ADAMTS9 PIAS1 RCN3 COX7C BLOC1S1 EIF4G3 DIPK1B ARLN LTBR ANXA2 RAP2B AKR1C3 ISG15 NKTR PGF SEPTIN7 COPB2 C2CD4B CSNK2A2 FKBP11 MYO1B EIF4G2 LRRC1 SH3KBP1 ZDHHC14 NID2 IDH2 TIE1 GIPC2 FAM53B REPIN1 LGALS3 KCMF1 RND1 ISG20 MT1X QKI NMRK1 SUMF2 KCNN3 CSDE1 TUBA1A U2AF1 LIFR DNASE1L3 ALDOA SORBS2 SERPINH1 RAN SPRY4 FBXO21 THBD IL6 RARB COPZ1 CLEC14A KDM6B PLCB1 RAB13 BTG1 DNAJB1 ANXA5 CCNYL1 CCL23 SOX18 RNASEK CDKN1A BAG6 TNPO1 SPATA13 CST3 ADGRL2 LCK FAM241A ZDHHC3 CLPTM1 VAMP8 TFPI PTP4A3 DOK4 RSRP1 SON PBX2 SEPHS1 NDRG1 HECA ITGA5 DGKH IFIT1 CIAO2B JAG1 TBC1D9 MAVS PGM2 OSBPL1A HNRNPA2B1 EXT1 ADRB2 CTNNA1 FSCN1 CITED4 MYO10 REST SNX2 TNS3 KLHL5 SNRPE ARID1A MIF LHFPL6 UFD1 KLHL24 KANK2 FAM43A S100A10 PDCD6 EMP3 DPYSL2 HBEGF SLC2A3 CYFIP1 UBB UBE2D3 PTBP1 UQCR11 ERVK3-1 NR2F6 NUCB1 KIAA1671 CALHM2 TKT MT2A CAPNS1 SERPINE1 SLC25A4 IER5 HMGN1 C19orf53 ARPC1A PDGFA CTSC PLAC9 CFAP298 ARF5 HCLS1 RAD23B TRIL MAF SLC7A11 EIF4A2 PSME1 SHFL GABPB1 PRXL2C ECE1 SEC24D OSBPL3 ACTR2 PIK3IP1 KLF13 PTGIS RACK1 GANAB RBP5 FHL3 TRIOBP PUF60 PDLIM7 PSMB4 EFHD2 SNF8 DIPK2B AGAP3 U2AF2 FJX1 ITPA PSAP TRIR DYNC2I1 B4GALT1 PAXX BEX5 ACKR1 HOXD9 PRKAR1A SYNE1 TNFSF10 FDPS MCTP1 S100A9 MAGED2 DAB2 CSNK1G2 ALPK3 SHC2 ZBTB16 AP2S1 ITPKC NELFB CDK11A DCHS1 FAM107A TOR3A NPY EFNB2 JARID2 GPR4 SAV1 MXD4 ACTB EPB41L4A CCNY CCDC47 TPI1 LDHA ELN CDK2AP1 ARGLU1 IQGAP1 HBA1 APCDD1 ARHGAP5 SELENON PABPC1 TJP1 NR4A1 VBP1 ABCG2 JAG2 CLTC GJA1 TCEA2 NET1 KPNB1 BCL7C MYO6 LMO4 NCOR2 RXRA KDELR2 GNG10 RAB31 MTCH2 LITAF NNMT MICALL2 GABARAP BID FYRD1 SH3PXD2A APOLD1 SNU13 PDLIM1 PPFIBP1 HDGF CSGALNACT1 SIK1 MYC XRCC6 FAM89B COL4A2 SIPA1 LMCD1 ZNF787 PREX1 SESTD1 TEAD2 FBLN2 TGFB1 ID2 VASP UPF3A TMEM70 KRT10 PPM1F SOCS2
Column: thnov16p6803s5.xlsx-Endothelial-Unnamed_7

Genes (2194): USP9X ITGBL1 COPS9 SMIM10L1 CD151 FSTL1 NDUFS5 CLK3 CARD19 MUL1 JMJD1C ATG101 NCOA7 GNPTG POSTN COL7A1 GTF2F1 NAXE MT1M IL32 XPC MAN1A2 BRD2 PLK2 RCN2 TIPARP ZFX ENAH RBIS CCDC167 ICAM1 ARL4C TCAF1 PRP4K CEP350 SFRP2 CARD16 FKBP5 PARK7 ID4 CCPG1 AASS SSR4 HNRNPA0 UACA ESM1 BAZ2B LMOD1 C1orf52 OSR1 SEMA5A PGR RPRM KLF6 PIP4P2 ADGRF5 EIF1B EFEMP2 SIN3A C22orf39 SNAI1 EVA1C DLX5 YIPF5 ATF3 TAGLN TMEM50A MGA NKAPD1 SF3B2 SELENBP1 COX16 HES1 STMN3 ZEB1 CBX5 INSR SRSF1 KLF4 SERTAD1 PIK3R1 SPINT2 SVIL ANTKMT SNED1 CCDC47 UBC SDHA LIMS1 RANBP2 MLEC C6orf89 KIAA1755 EIF4A1 LOXL2 CDH11 PKIG HBP1 LEPR SLC19A2 CREM RORA CDC37L1 MT1E TPM2 UXT ABHD2 BAG3 NMRK1 IFI16 SSBP1 SEC62 C1QTNF6 RAI2 SEC22C SAFB NR1D1 THBS1 MMP24OS TMEM51 BRD8 GSTP1 MCAM COLEC12 CFD UBE3A MAP3K20 LRRC17 SPTBN1 MLLT6 APCDD1 HOXA10 TMUB2 JAZF1 ZC3H11A CFL2 MMP2 RGL1 LAP3 UBR3 FXYD6 PRDX3 ADCY3 TNKS2 IGFBP6 GATD3 PDGFC TET2 THY1 TNKS JTB TMX4 TAB2 SETD2 NECTIN2 NDRG2 EVC BNIP3L ARHGAP10 LGALS9 IBTK ARL6IP4 SERPINE2 SFRP1 LSM7 COPRS KDM5A NAPA MICOS10 LDHB ST13 MYH11 UNC119 H3-3A CRYL1 AKAP12 MMP28 CPSF2 UNC5B EMC10 SDF2L1 KLHL9 CNRIP1 IRS2 LANCL1 WAPL H1-0 DOCK5 AAK1 DLGAP4 EYA1 UBAP1 CXCL14 LITAF OS9 PPP1CB NME2 KMT2C TLE5 MFAP4 SRSF11 ACTB KAT6A CNOT4 FAM110B TSKU SSX2IP FOSB FGF2 JUND TPI1 TMEM258 CHRDL1 CHTOP HEG1 PKD2 ZNF638 SSU72 DDX17 PDLIM1 TIMM13 NISCH TCEAL7 NBPF1 MRPS34 NOVA1 PTPRS PDCD4 UQCRFS1 HELZ CFAP20 CD164 DNAJC15 EFNB1 HERC1 STAT6 TMEM9 CLK1 TMEM176B CCNG1 INPP1 PPP1R14B PDS5B ISG15 PPP3CA ABL1 EEF1A1 MTUS1 MRPS16 PER2 ZNF292 WBP2 MPHOSPH8 MFSD12 PTPN11 CEBPB ALDH6A1 DZIP1 ARL5A PCMTD1 PLEKHA5 GNG5 HEBP2 CFH COL27A1 MEIS2 FAIM2 SYNJ2 APPBP2 SMOC1 HMGN2 TUBG2 GADD45B RBMX SNX13 ISOC2 LAPTM4A POR MDFI MXRA7 MICALL2 ZNF532 EPN1 SLC71A1 ISL1 SOX4 FAT1 TNFRSF14 ZNFX1 GNB2 GPNMB IER3 ZNF644 P4HA2 ZBED5 FGFR1OP2 ABCA8 RHOBTB3 BCL2L13 YPEL5 MYCBP2 CREBL2 MCRIP1 NUPR1 SPATA6 TNFRSF12A AEBP1 PDLIM7 ADGRA2 MANBAL MYLIP SFRP4 PPP4R3B TTC14 VEGFB CES1 YTHDC1 GREM1 LHFPL6 METRNL AMOTL1 IFNGR2 ARL4D TYMP VPS26A IKBIP FRMD6 NOP58 SMIM26 LSM14A USP11 CREB3L1 USO1 SLK NEK9 HUWE1 POGLUT3 MSL1 PTPA TMED4 SMCO4 ADM UFC1 HTRA3 SPRED1 TOPORS DDX5 DCN ZFPM1 DOCK1 COX6B1 TAF10 RHOJ GNG2 ACTR3 TMEM43 RNASE4 SAMHD1 CSRP1 ERO1A SETD5 ANO4 FOXC2 GGT5 ARID4B RILPL2 CRY2 ERAP2 MAPRE2 PCDHGC3 TBC1D5 CRTAP LSM3 AKR1B1 COX5A COXFA4L2 GPBP1 PTPRK SNRPB ITSN1 FARP1 HACD3 EGR1 PDE4D LUC7L3 DMTF1 PTGER2 TCEAL9 OFD1 HNRNPA2B1 NUCLEOLIN EIF3K GBP2 NIBAN2 PYCR1 VPS13D CTSC MANF NDUFA12 WAC RRAS MAP4K4 KCNMB1 FNIP2 KMT2A TGFB2 PLA1A RSRP1 RCC1L ARHGAP6 KIF22 CD74 VAMP3 CNBP DIO2 H6PD CXCL13 ZBTB10 UQCC2 KRT19 PSMA2 ERCC6L2 PDE1A RIC3 CLEC11A ALDH1A2 SRM ZBTB44 UBE2M ACTN1 CD276 ASPSCR1 SCG5 GTF3C6 WNT4 ANO6 NPHP3 COL6A3 LATS1 IDH1 PSMD9 GNAI3 LAMP5 SSBP2 PDLIM4 PSMC1 PRDX4 DYNC1H1 MTRFR KMT2E WDR82 OAZ2 CDKN1B SLCO3A1 PPM1K UBQLN2 PBXIP1 GAPDH COL4A1 MME RAI14 ZNF721 NDUFAF8 PDGFA CRYZ CPXM1 SYPL1 AR KLHL42 PFN1 NUDT11 TMEM165 KRT10 LRRN4CL LY6E MEST ERC1 ALDH9A1 LAMA4 STOM KLF10 COTL1 NBDY ALPL HSD17B4 TMEM106B MARF1 DIXDC1 ZNF331 CCNL2 FIBIN UFM1 PAM COMT TGM2 CST1 TNS2 LRPPRC TRAPPC1 ZFHX4 BASP1 GNAI2 EGR2 RER1 ATP5MJ FIS1 BDH2 NFIX FRMD4B GLRB ABHD17A TWSG1 RSBN1 DPYD NEXN CXCL1 NR2F1 HHIP SNRNP200 ZHX1 TALDO1 ANG PHF3 ELF2 HLF KRTCAP2 FIP1L1 HLA-DRB1 TNIP2 RDH10 VIM CEBPZOS COL12A1 PGAM1 YBX3 PLA2G4A NCOA2 MGLL FBLN5 RTF1 MTR PLIN3 EPHX1 ARHGEF12 SGCD EDNRB SUPT6H SSR1 TLK1 SBDS OLFML2B NEURL1B HNRNPH3 SEC63 ZCCHC24 RARRES1 HMGB2 CEP68 SPRY2 AKAP11 LGALS1 LOX SELENOS FYN CTDNEP1 TUBA1C ASH1L MOCS2 ITFG1 ZRANB2 TMOD3 TSR3 LRRK1 ETS2 CXCL12 CDC42EP5 PABPC1 SRD5A2 OST4 DHRS7 SERPINH1 SELENOM BTG2 TPM4 STAG2 PLD3 DICER1 NDUFA3 NRDC IGFBP2 SKP1 TSPAN2 SH3D19 LTBP4 CEP57 MOXD1 C1QTNF7 BBX EIF4G1 CRISPLD2 DNAJC3 VASN JUN VPS13B FAP CALR CCDC85B NGRN BCAT1 SMIM11 DNAJA4 SUSD6 SEM1 TERF2IP LRIG1 PPP1R14A SNAP47 UBA52 IFT20 INSIG1 CTSL INTS6 PDLIM2 PTMS TUBA1B S1PR3 TMEM208 ZMYND11 ACTG1 MEAF6 CIAO2B LONP2 SGMS2 RBX1 FBLIM1 PRRC2B HIBADH CYB5D2 TNRC6A TMT1A ANXA4 DSP GLRX5 YLPM1 FOS CLDN11 CCN1 TCEAL1 TSHZ1 CPNE2 SDHAF3 WDR6 MARVELD1 KANSL3 DYNC1I2 CD9 MAN1A1 TPT1 TRIP12 SNX1 CFAP36 OLFML3 NUAK1 ADD1 FDX1 LXN SETX CDC42EP4 C1S GLUL ZBTB16 TIMM8B RAB28 TGOLN2 CANX PCNX1 CYGB TMEM50B CRELD2 SUPT16H TIMP3 TOP2B CD55 BRAT1 C2 ARHGEF40 PRKD3 HILPDA DPF2 STUB1 NFASC MCC LSP1 SERPINF1 FAM13A NEBL NR1D2 IER2 TGFB3 PHLDA3 SP1 PLPP3 NR4A1 GAPVD1 PKN2 CD83 GTF3A THOC7 SNX6 FBLN1 PYCR2 RLF DACH1 PNISR CIRBP SSPN IFT22 SLIT2 UNC50 PRDX5 QSOX1 PARN GUCY1A1 SON GPRASP1 SEC61G DDR2 MYL9 LAMB2 PGP TXN MACF1 TMEM158 WSB1 SMARCA2 FTH1 SPATS2L PLPP5 EIF4A3 ZFTRAF1 MLLT3 ECM2 FAM8A1 FMNL2 PFKM ACAP2 FIBP CHD1 KLF9 MDFIC DUSP1 SCARA5 SHMT2 LTBP2 KAZALD1 PNRC2 CD82 EEF1G TRIP10 CKAP5 THRA TMEM141 LSM4 DBN1 LSM8 GALNT2 EFHC1 SEC61B BSDC1 IFI6 SYNGR2 MID1IP1 NRP2 PLAUR PCDH10 RAMP2 FABP5 PHACTR2 PYURF MGST1 ZFYVE21 THAP7 RBP4 PRNP CHN1 MOB3C PTCH1 FZD1 ZNF24 SPRY1 HP1BP3 RBFOX2 NT5C2 CBX7 LPAR6 MTFR1L ARRDC3 MARCKS ADAMTS2 CLU HOXB2 ITM2C SSRP1 PPT1 XRN1 WLS EIF4G3 ZDHHC17 PCOLCE SPP1 MRPL54 CRIP2 MEDAG PRPF38A CREBRF TCTN1 ARB2A EIF4EBP2 UBTF CPE LDHA PDZD8 AK3 ECPAS ZBTB20 AMZ2 UQCRB ITIH5 PCNX4 RBM6 OSER1 RAP1B PKN1 RNPS1 RGCC TMED2 PDK4 NDUFB11 ISLR MATN3 CHD2 CDK2AP1 APOE P3H1 C6orf15 MEA1 GOLM2 NINJ1 NUDT4 RAB13 FBXO7 PID1 DUSP14 OBSL1 ECM1 COL6A2 DDIT3 LTA4H ADIRF GRINA SIL1 RALGPS2 PCNP PAN3 MAT2B ZBTB38 SRSF5 SELENOH RAN JAK1 UQCRH CHLSN CD302 DDX39B FAM3A PLCG2 VIRMA VLDLR RCOR3 PHPT1 LRRFIP1 UQCRQ MAT2A PRPF19 ENO1 FURIN TXNL4A PRRC2C ZSCAN18 PJA2 LPIN1 S100A4 SEC22B CALM1 PPIA SERPING1 PRXL2A VMP1 ACTN4 TMEM184C TPGS1 ZNF423 NDUFA13 CZIB ADD3 F2R VCAM1 FAM162B HLA-DRA TM2D3 ZNHIT1 BAG1 COXFA4 CLIP3 HSD17B12 PPIB PTPMT1 FOXC1 SOD2 TRAPPC5 HIC1 NME1 EGLN2 IFITM1 MFGE8 HAPLN3 ZNF385A RGN CAVIN3 SEC11A ITCH SKAP2 EZR UBE2W STAT5B YIF1A C5orf15 CCDC71L TNFRSF19 ACTA2 ANTXR2 FHL3 FAM13B MAMDC2 AGTRAP DCXR RNF150 S100A10 SLC8A1 CYSTM1 RASAL2 HLA-E TMEM120A RHBDD2 BCLAF1 MRAS USP33 ADAM12 HERPUD1 N4BP2L2 ZNF704 GNB4 MRPL36 UTP11 SMO METRN NXPE3 HEY1 H1-10 CTR9 POLR2C UTRN RAB5A TXNIP INAFM1 TSHZ2 RGS1 U2AF1 FAM219B FAM177A1 ZMYM2 MORF4L2 PCDH18 CCL26 NBL1 PSMB6 SLPI ADNP MICAL2 PCOLCE2 FAM107A CCL4 PSMB1 KAT8 KIDINS220 CREB3L2 RBM27 DAD1 LCP1 ISOC1 YIPF2 SIGIRR KIFBP TSPAN3 ICE2 PTPN9 MAX CALCOCO2 CPED1 CXCL8 RGS5 EIF4E2 TOMM40 CUL5 CAPN7 SSR2 CERS6 CDC42EP3 PSMB5 CST2 UBR5 NTRK2 FOXF1 PMEPA1 SDR39U1 PALS1 TMEM150C CCN2 NDUFB7 NGFR ALDH1A1 CAT SRSF10 EBPL TSHZ3 ARGLU1 BMP5 NAA10 RNF7 UBE2D3 CPVL MAP2K2 FMO2 PPA1 EP300 LMCD1 BOLA2B COX5B LRP11 NSA2 VSTM4 IRAG1 MIDEAS RFNG ITGA2 PPP1R10 TNFSF10 TPSB2 PCDH9 TBL1X PPM1G JMY REV1 UBR1 CXCR4 PTGFRN CCL5 TSC22D3 PRPS2 FMC1 ATAD1 PEAK1 BPTF RNF20 BMERB1 SLC25A38 PSMA6 B4GALT2 MKNK2 SYT11 ASAH1 ELOB BEX4 TCF4 ITSN2 RBL2 NDUFB5 PSMA5 AOPEP NDUFB3 RNF13 AGT KRT18 RHOB GPX4 SELENOP RAB34 SEPTIN2 FADS1 NELL2 MT2A ITGB8 KAT5 SELENOW MZT2A NEGR1 NCOA4 ZMAT3 EIF2S2 CD63 PKDCC YAP1 C6orf62 PHF13 STAG1 ERBIN CYBA PLSCR1 ACIN1 SH3BGRL3 KCTD3 PRKAR2B TIA1 ARNT NAB2 NOP53 MT1A TWIST1 SNRPF SYTL2 MCTS1 TUBB2B A2M VKORC1 PHLDB1 FADS2 HTRA1 CDC42BPA BGN MRPL49 PTMA SSNA1 S100A16 LIMA1 BAZ2A RXRB FAM168B ZKSCAN1 PSMD8 CSDE1 ZNF302 CASC3 RNF24 MYH10 AK6 LOXL1 SPART TAF7 OSR2 C9orf78 ECHDC2 SPEN MAPK14 CLASP1 PLAAT3 MMP11 FAM234A BMP7 MKX DNAJB9 WWP1 COCH ACYP1 SERF2 IFI27 BUD31 RSF1 FBXL5 DAZAP2 C8orf33 F3 ATOX1 MRTFB CHMP2A MGAT4B UBB GLMP GUK1 GPC6 NCOA1 ZPR1 GNB5 EML4 BEX3 FAM217B ZNF770 SERPINE1 MYDGF FN1 BBLN ANAPC13 KDELR3 PHIP JKAMP SCARB2 RBM3 CKB LAMA2 PGF REXO2 SMARCC2 ITGB1 PDGFRL HSD11B1 KAT6B SLC40A1 SLC16A3 DCTD PCM1 CCND2 MDK RBM4 DPT CHCHD7 GNS RAD50 PRKCA JOSD2 DYNLT1 S100A11 SF3B6 CTSZ SERPINB9 MGST3 FOXS1 RORB CKS2 NDUFB8 SGK1 RNASET2 TGFBR3 PRRX2 TRA2B IFITM2 SYNE1 ZNF280D EIF4H SLX9 TRAP1 ADAMTS1 EIF4EBP1 LCOR PBX1 HEYL SYCE1L CENPT PFDN2 DMAC1 PAXX RBMS3 IMMP2L ARPC3 C11orf58 TES TFF3 SYNE2 FLNB EZH1 RGS2 LRPAP1 DHX15 FOXD1 COMP FGFR1 MLH3 CDKN1A C14orf119 ZNF358 ARHGAP35 EDIL3 CHD9 P4HB GADD45A NOP10 RHOC LRRC59 BRD10 VCP MATN2 GIPC1 RAB9A TMSB10 C1QBP CCDC102B TCEAL2 KRT8 SPOCK3 NUDT1 PTPRE P3H4 CGGBP1 MRPL13 MKLN1 AKAP9 STMN1 PTPRG RERG OTULINL MFAP5 ZNF483 POMP RNF114 SUGCT STK17A VAMP2 GLS LMNA IRF1 PRSS23 RPA1 PHC3 QTRT1 CYTL1 BTBD3 IGF2 C11orf96 BLTP1 MRGPRF RNF19A NPC2 RICTOR CCNT2 COPE MYO1D DDX3X ARMCX1 CASP4 PGLS IGF2R NHERF2 AIDA ZFAND1 C1orf35 RBM5 LASP1NB ABCA6 ITGA1 MGP CCP110 PKM TMEM47 PSMA7 SEMA3C VEZF1 SLC25A3 AAMP ENDOG TMEM245 GTF3C1 OGA YWHAH SRSF2 PACS1 LZTS1 CKAP4 TMEM167A ITPR1 RNF146 STMP1 MATR3 SIRT1 SMIM3 JMJD6 TNS1 GNPDA1 CHCHD10 CCDC80 SAFB2 TARDBP TMEM176A NFKBIZ SARNP THUMPD1 LPP PRKAR1A GSTM5 UCHL1 EPB41L1 BAZ1B ADRA2C CTSB SNF8 FAM50A DCAF5 EPM2AIP1 TPST1 TMEM204 TOR1AIP1 HDAC1 AMFR SRSF9 AHNAK GATA2 DDIT4 CREBBP SETBP1 CLTB RASL12 SULF2 PCMTD2 RACK1 AFTPH SUCLG2 CSRNP1 C1orf21 ID3 GSTA4 POLR2L RTRAF VPS13C CDC73 CLIP4 TCEAL4 CCDC186 MRPL57 GPM6B SF3A1 CD40 CDV3 GINM1 SUCO LAMTOR2 CA4 PDLIM3 COL14A1 SCRN1 TIMP1 HNRNPDL SLF2 CDK10 NXF1 CALU GRN KDELR2 TSPYL1 VSIR SENP6 DDX3Y RTN4 PURA GPX8 TCEAL3 HECTD1 ZC3H6 GALM CISD1 AFF4 LRP6 STIM1 CERCAM NFAT5 COL4A3 NDUFS6 EVA1A SPSB3 TMEM263 SMAD5 H3-3B CARHSP1 ABCB1 KMT5B CAVIN1 EIF5A REV3L FGL2 AVPI1 ANKRD17 TXNDC17 ETV1 TNRC6B LNPK INO80E PLAAT4 ABI2 PRCP GADD45G METTL3 SAMD1 PLOD2 ASPN EYA4 HRAS NFIA CXCL3 RYBP ARID5B SELENOK SOD1 GADD45GIP1 ITGAV NFE2L1 SMAD3 ARL2BP ARHGAP5 ODC1 HOOK3 PTGDS VIPR2 SRA1 NEDD9 NDUFA2 ANP32E DDX6 MARCKSL1 RNPEPL1 RAB5B CLIC1 RASD1 CDH2 NLRP1 DAP ZBTB4 DNAJB4 MYLK PBX3 ITGA11 NFIC PUM2 SLC25A5 RUNX1 TMBIM4 MRPL41 GPC1 SECISBP2L ANKH DARS1 FGF10 FLNA NOTCH3 FLRT2 C5orf24 PROCR MED30 SNU13 NOLC1 TBX3 COL5A2 TAOK1 HSD17B11 SEPTIN7 ZC3H13 PLTP EFS BCL7C ARMCX2 COL1A2 MRPL52 TSPO RHEB EPCAM GGCT HAS2 ARPC2 ZFR RABAC1 APOD SMARCE1 MEIS1 PEMT ETV5 SYNM GSTT1 IFITM3 SRSF7 MCUB KRCC1 SULF1 CFAP298 CEP85L EPC1 DDX42 AARS1 TSPYL2 U2AF2 ERG28 USP22 FAM171B PAK1 ANXA7 MRFAP1 ALDH3A2 SERINC3 ZNF516 KIAA1217 MXD4 TNFRSF4 FAAP20 ALDH1A3 BMP4 TRPS1 GSTO1 ABL2 JPT1 CLMP RBM23 GABARAP TMBIM1 TOMM20 EIF3J IER3IP1 RAB11FIP2 NRBP1 TTC17 SART3 TMEM100 FBXO21 CCNL1 METTL16 GPATCH2L EVA1B ARLN CUL4B SMG6 NPY GULP1 TFPI PPP1CC RESF1 REEP3 HTATSF1 HEXIM1 LRRC32 CACNA1D DNAJB14 NNMT USP7 ESR1 COPZ2 ADAM33 CCL2 HOXC9 EPS8 SPIN1 GLT8D2 NIPBL VCAN PXDC1 PPIC FOXP1 RO60 EGFR DOK5 LNPEP SERTAD3 YIPF4 UBE2S CTSO LTAP1 OMD CTNNA1 INHBA CHMP1B NAA16 PLEKHA2 CFL1 CFI TACC1 LEF1 LPAR1 USP47 ACSS3 ANXA1 DCBLD2 ABLIM1 LMO7 PTPN13 BRI3 SF3B5 PTGES3 MYO9A PRELP SRSF3 CGNL1 ATRX LMBRD1 PTN TNFAIP6 TGFB1I1 NOX4 MT1X FNBP4 TCF12 PRELID1 THSD7A ABRACL CDKN2AIP KANK2 PDGFRA CUL1 SLC6A6 RTL8A USP53 SAP30L TMEM14A FXYD1 PDZRN3 CHD4 JUNB CNTN1 APBB1 ROBO1 AGPAT5 BORCS7 FNDC3A ITPA RPRD2 NFX1 NAA38 CLTA ITGA10 RBBP6 TRIR HIGD1A ALKBH7 EPHA7 AHCY CCNB1IP1 RCN3 FAS KAT2A DYNC2H1 RBM39 PODN ANKRD36 EGFLAM SEPTIN11 RGL2 ETFB RBBP7 RUNX2 TRPC4 RAD21 UQCC3 AMPD2 NES EXT2 PPIG TPM3 DDX24 ARPC1A SCAND1 COL5A1 RNH1 TMEM109 GIGYF2 SF3B1 TUG1 LHFPL2 RABL6 MSMB TASOR GTF2H5 SPOCK1 CTHRC1 OXR1 COL8A1 PDS5A CTSA F10 SERINC1 DLL1 SCRN2 SUB1 EPHA3 RAC1 MYADM IVD PGM1 DRAP1 SREK1 PRDX1 ATXN7L3B PAIP2 HNRNPH1 RAB3GAP1 EXOSC10 PDXK SDC3 FAM107B CNOT1 SLC16A2 SLC25A36 SCARA3 BNIP2 RPAP2 BACE2 IGFBP7 CYLD MRPS12 UQCR11 LDLRAD3 RAB31 FAT4 RWDD1 FTL IP6K2 USP10 NIPSNAP2 HES4 SPOP C7 VMA22 SPARC DKK3 BRD3 NKTR LDLRAD4 BAX PHLDA2 ARPC1B CYBRD1 STK3 COL15A1 WWTR1 PRICKLE2 IER5L CNN3 QRICH1 DNAJB2 GPATCH8 TGFBI PSMD7 LIX1L TMEM87A SMPDL3A ACADVL PARM1 PAWR APLP2 ARHGAP12 MITF HNRNPAB MTLN PSMB3 OAT TUT4 MYL6 IST1 GLG1 NSD1 DST ENPP2 EIF4E DSTN PHKB TM9SF2 NDUFS8 SOS1 S100A13 SYTL4 EDNRA TRIM2 U2SURP MED28 HOXA13 CLDND1 LAGE3 CCNI CD200 LDB2 PCSK1N EIF3L YPEL3 DYNLL1 EIF6 COL13A1 SRSF6 MZT2B PDLIM5 HNRNPA1 SERP1 NDUFV2 TXLNG NUMA1 ST3GAL1 UQCR10 ZMYM5 HLA-DPB1 TFG PTOV1 EMP1 ACOX1 SPHK1 CLSTN1 RSBN1L COL3A1 PREPL KLF2 CLK4 REX1BD ENC1 CX3CL1 AFF1 PIAS1 AMD1 NUDT3 FAU COL1A1 ARL4A HIKESHI MAZ ANXA2 PRPF8 FBXO17 TP53BP1 FGF7 SCD5 CHD3 MRNIP UBR4 PLEKHO1 ELOC DDT CTSK CSRNP3 ZNF518B PSAP POLD4 CHD6 MYL12B NUDT10 CLN5 TPM1 SAMD8 GPX3 GSTM2 KITLG DYNLL2 STEAP2 IL6ST GNAS SHFL RABGAP1 TOR1AIP2 PCF11 FNDC1 NBEAL1 ARHGEF7 TOB1 OSTC SIDT2 PAMR1 MED29 GLO1 CLEC2B SRPRA PLAU ADGRL2 CENPC H4C3 CPSF7 CEBPZ COL4A4 FAXDC2 NT5E ZFP36L1 ERAP1 HOPX IFI27L2 ZNRD2 NPDC1 ANGPT1 RBP1 PLS3 APRT IGF1 COL6A1 SRGN SPARCL1 SLC22A17 CYP27A1 KIAA0232 PAGE4 PXDN PRRT2 CFAP97 COL4A2 ABCA5 RAB32 PER3 FAM228B SPATA20 PREX2 MIA3 G0S2 CXCL2 HPF1 TNFSF13B DNAJB1 MAOB CPNE3 SPPL2A EIF4G2 ZC3H12A PEX19 PDCD6IP CLMN GOLGB1 THBS2 LMO3 OLFML1 TUSC3 HIRIP3 TMEM160 DENND4C MEF2A NCOR1 EFEMP1 MAPK10 ANGPT2 TMED3 SLIRP TM4SF1 TENT5A SYT1 TRADD MMP23B FKBP11 LONRF1 IFI44L SMC1A TNRC6C POU2F1 SMCHD1 BIRC6 LY96 KIAA1191 TBL1XR1 DNAJA1 EIF4A2 NENF SLC20A1 PTPRN2 FAM13C COL10A1 MRFAP1L1 SLC38A5 SH3BP5 ILF3 HLA-DPA1 AVEN VWA5A FMC1-LUC7L2 MRPL51 PLPP1 TMEM25 NICOL1 FZD3 BMP1 FRZB ELF1 TMEM35B N4BP2L1 POLI MAF SOX15 GPC3 NR1H3 CD81 UNC45A SBF2 DSTYK PDCD5 CHD8 LSAMP MKRN1 SVBP PDE5A LAMC3 PHLDA1 SET AURKAIP1 H2AJ RALA COX7A2 CLPTM1L RIF1 TOMM6 CGREF1 RBBP4 SOCS2 PIAS3 MECP2 TCF21 GFRA1 NACA RPP21 FBXO44 CBX3 WDR26 NT5DC2 FUCA1 RNF145 TOB2 CDK13 AP1S1 SUN2 ZNF580 CXXC5 SRPX2 SP3 CHCHD1 H2BC12 GALNT1 TP53I3 COX7B SYNPO2 ANAPC11 PCYOX1 MRPL14 ANGPTL4 CRYAB DBI RAB29 ADAR ZFP36 EEF1B2 TMEM54 SARAF NUCKS1 CDK5RAP3 TGFB1 PPP2R5C EFCAB14 PGM5 HOMER3 DYNLRB1 MRPS15 CYB5R1 PSMA3 TFPT FHL2 ITGB5 COLGALT1 EIF5 ANO1 RNASEK FSTL3 FAM89B SRRT ASMTL LSM2 ANKRD35 GPX7 POLDIP3 PLPPR2 EDN3 TCIM MYL12A B2M PPP1R15A YBX1 EXOC1 DAAM2 METTL26 PITRM1 HCFC1R1 NDUFB2 ARL6IP1 ESD USP34 P3H3 RC3H1 COL11A1 NTM NDUFAB1 ASPH SCN7A SAT1 AP2S1 PGRMC1 CALD1 ARF6 PHF1 NSMCE3 HOXA11 CSNK1D COL4A5 CDKN2B KCNE4 SRPX NDNF RSL1D1 EPC2
Column: thnov16p6803s5.xlsx-CAFs-Unnamed_7

Paper: PMC13232435 (part 1 of 2)
